Paper: PMC6092202
Source: Rummagene, which extracts columns of genes from supplementary tables. Genes are given as human symbols even where the study used another organism, and not in the table's order.

Column: v1.xml-Table_1-Gene
Genes (9): TACR1, CALCA, IL6, NGF, CALCRL, RAMP1, CCL2, CALCB, TAC1
